Paper: PMC12238561 (part 2 of 17)
Source: Rummagene, which extracts columns of genes from supplementary tables. Genes are given as human symbols even where the study used another organism, and not in the table's order.

Column: 42003_2025_8460_MOESM2_ESM.xlsx-IDs_S03_SC_C1_3h-Unnamed_5
Genes (1707): AACS, AARS1, ABAT, ABCB7, ABCC3, ABCD3, ABCE1, ABCF1, ABHD10, ABHD11, ABHD14B, ABI1, ABRAXAS2, ACAA1, ACAA2, ACACA, ACAD9, ACADM, ACADS, ACADSB, ACADVL, ACAT1, ACAT2, ACBD3, ACBD5, ACE, ACIN1, ACLY, ACO1, ACO2, ACOT2, ACOX1, ACP1, ACSF2, ACSF3, ACSL1, ACSL3, ACSL4, ACSL5, ACSS1, ACSS2, ACTB, ACTC1, ACTN1, ACTN4, ACTR1B, ACTR2, ACTR3, ACY1, ACY3, ADA, ADAM10, ADD1, ADD3, ADGRG7, ADH1C, ADH5, AFDN, AFG3L2, AGFG1, AGK, AGMAT, AGPS, AGR2, AGR3, AGRN, AHCY, AHCYL1, AHCYL2, AHNAK, AHSA1, AIFM1, AIMP1, AK1, AK2, AK3, AK4, AKR1A1, AKR1B10, AKR1C3, AKR7A2, AKR7A3, ALB, ALDH16A1, ALDH18A1, ALDH1A1, ALDH1B1, ALDH2, ALDH3A1, ALDH3A2, ALDH6A1, ALDH7A1, ALDH9A1, ALDOA, ALDOB, ALDOC, ALMS1, ALYREF, ANKS4B, ANKZF1, ANP32A, ANP32B, ANPEP, ANXA1, ANXA10, ANXA11, ANXA13, ANXA2, ANXA3, ANXA4, ANXA5, ANXA7, AP1B1, AP1G1, AP1M2, AP2A1, AP2B1, AP3B1, AP3D1, AP3S1, APAF1, APEH, APEX1, API5, APMAP, APOA4, APOL2, APP, APPL2, APRT, ARCN1, ARF3, ARF4, ARF5, ARFGAP3, ARFGEF1, ARFGEF2, ARFIP1, ARHGAP1, ARHGAP18, ARHGDIA, ARHGEF10L, ARID1A, ARL1, ARL8B, ARMC1, ARPC1A, ARPC1B, ARPC2, ARPC3, ARPC4, ARPC5, ARRB1, ASAP2, ASL, ASPH, ASS1, ATAD3A, ATIC, ATOX1, ATP13A1, ATP1A1, ATP1B1, ATP1B3, ATP2A2, ATP2B2, ATP5F1A, ATP5F1B, ATP5F1C, ATP5PB, ATP5PD, ATP5PF, ATP5PO, ATP6V1A, ATP6V1B2, ATP6V1C1, ATP6V1E1, ATP6V1H, ATXN2L, BABAM1, BAG6, BAIAP2L1, BAX, BCAP31, BCAS1, BCLAF1, BDH1, BKGD, BLVRB, BOLA2B, BPNT1, BROX, BSG, BTF3, BUB3, BZW1, BZW2, C1QBP, C1orf116, CA2, CA9, CAB39, CACYBP, CAD, CALM1, CALML4, CALR, CALU, CAMK2D, CAMK2G, CAND1, CANX, CAP1, CAPG, CAPN1, CAPN2, CAPN5, CAPNS1, CAPRIN1, CAPZA1, CAPZA2, CAPZB, CARM1, CARMIL1, CARS1, CASK, CASP3, CASP6, CASP7, CAST, CAT, CBR1, CC2D1A, CCAR1, CCDC47, CCDC51, CCDC6, CCDC93, CCT2, CCT3, CCT4, CCT5, CCT6A, CCT7, CCT8, CD2AP, CD44, CD47, CD59, CD63, CD9, CDC37, CDC42, CDC50A, CDH1, CDH17, CDHR2, CDHR5, CDK5RAP3, CDKN2AIP, CDV3, CEMIP2, CERT1, CES2, CFL1, CGN, CHCHD2, CHCHD3, CHD4, CHGA, CHMP1A, CHMP2A, CHMP2B, CHMP4B, CHORDC1, CIAPIN1, CISD2, CKAP4, CKB, CKMT1B, CLCA1, CLDN3, CLIC1, CLIC4, CLINT1, CLMN, CLPP, CLTA, CLTB, CLTC, CLUH, CMAS, CMBL, CMPK1, CNDP2, CNN3, CNOT1, CNOT12, CNPY2, CNPY3, COASY, COG2, COL17A1, COLGALT1, COMT, COPA, COPB1, COPB2, COPE, COPG1, COPS2, COPS3, COPS4, COPS5, COPZ1, COQ6, COQ9, CORO1B, CORO1C, CORO2A, CORO7, COTL1, COX4I1, COX5A, COX5B, COX6B1, COX6C, COXFA4L3, CPD, CPNE1, CPNE3, CPOX, CPS1, CPSF7, CPT1A, CPT2, CRACD, CRAT, CRK, CRY2, CRYBG2, CRYL1, CRYZ, CS, CSDE1, CSE1L, CSNK2A1, CSNK2B, CSRP1, CSTB, CSTF2, CSTF3, CTBP1, CTNNA1, CTNNB1, CTNND1, CTPS1, CTPS2, CTSA, CTSB, CTSD, CTSE, CTSZ, CTTN, CXADR, CYB5A, CYB5B, CYB5R3, CYBRD1, CYC1, CYCS, CYFIP1, CYP2C19, CYP2S1, CYP51A1, DAD1, DARS1, DARS2, DBI, DBNL, DCD, DCPS, DCTD, DCTN1, DCTN2, DCTN3, DCTPP1, DDAH1, DDAH2, DDB1, DDC, DDOST, DDX1, DDX17, DDX21, DDX39B, DDX3X, DDX5, DDX6, DECR1, DEK, DENND4C, DFFA, DHCR24, DHCR7, DHODH, DHRS1, DHRS11, DHRS4, DHRS7, DHX15, DHX9, DIABLO, DIAPH1, DKC1, DLAT, DLD, DLG1, DLST, DMBT1, DNAH8, DNAH9, DNAJA2, DNAJB1, DNAJC10, DNAJC3, DNAJC7, DNAJC9, DNHD1, DNM1, DNM1L, DNM2, DPM3, DPP3, DPP4, DPP7, DPYSL2, DSC2, DSG2, DSP, DSTN, DTYMK, DYNC1H1, DYNC1I2, DYNC1LI1, DYNLL1, ECH1, ECHS1, ECI2, EDC4, EEA1, EEF1A1, EEF1B2, EEF1D, EEF1G, EEF2, EFHD2, EFTUD2, EHBP1L1, EHD1, EHD4, EHHADH, EIF1AX, EIF2A, EIF2B1, EIF2S1, EIF2S2, EIF2S3, EIF3A, EIF3B, EIF3CL, EIF3E, EIF3F, EIF3H, EIF3I, EIF3J, EIF3L, EIF3M, EIF4A1, EIF4A3, EIF4B, EIF4G1, EIF4G2, EIF4H, EIF5, EIF5A, EIF5B, ELAVL1, ELOB, EMC2, EMD, EML4, ENO1, ENSA, ENTPD5, EPB41, EPB41L1, EPB41L2, EPCAM, EPHX1, EPHX2, EPPK1, EPRS1, EPS15, EPS15L1, EPS8, EPS8L2, EPS8L3, ERAP1, ERGIC1, ERH, ERLIN2, ERMP1, ERO1A, ERP29, ERP44, ESD, ESYT1, ESYT2, ETFA, ETFB, ETHE1, EVPL, EWSR1, EXOC1, EXOC2, EXOC4, EZR, F11R, FABP1, FABP2, FABP5, FAF2, FAM114A1, FAM120A, FAM162A, FAM184A, FAM3C, FARSA, FARSB, FASN, FBL, FBP1, FCGBP, FDFT1, FDPS, FDXR, FH, FHL2, FKBP15, FKBP1A, FKBP2, FKBP3, FKBP4, FLII, FLNA, FLNB, FUBP1, FUBP3, FUCA2, FXR1, FYCO1, G3BP1, G3BP2, G6PD, GALC, GALE, GALK1, GALM, GALNT1, GALNT3, GALNT7, GANAB, GAPDH, GARS1, GART, GATM, GBA3, GBE1, GBP2, GCC2, GCLC, GCN1, GCNT3, GDA, GDI1, GDI2, GDPD3, GET3, GFM1, GFPT1, GFUS, GGCT, GGH, GHITM, GIP, GIPC1, GIPC2, GLB1, GLG1, GLO1, GLOD4, GLRX, GLRX3, GLS, GLUD1, GMDS, GMPPB, GNA11, GNA13, GNAI3, GNAS, GNB1, GNB2, GNPAT, GNPDA1, GNS, GOLGA2, GOLGA4, GOLGA5, GOLGB1, GOLIM4, GOLM1, GORASP2, GOT1, GOT2, GPA33, GPD1L, GPD2, GPHN, GPI, GPRC5A, GPS1, GPX2, GPX4, GRB2, GRHPR, GRN, GRPEL1, GRSF1, GSK3B, GSN, GSPT1, GSR, GSS, GSTA1, GSTK1, GSTM1, GSTM3, GSTO1, GSTP1, GSTT1, GTF2I, GTPBP4, H1-0, H1-10, H1-4, H1-5, H2AZ1, H2BC11, H2BC12, H3C12, H3Y1, H4C16, HADH, HADHA, HADHB, HARS1, HCFC1, HDGF, HDHD5, HDLBP, HEBP1, HEBP2, HECTD3, HEPH, HEXA, HEXB, HGS, HIBADH, HID1, HINT1, HIP1R, HK2, HKDC1, HLA-A, HLA-C, HLA-DRB1, HMGA1, HMGB1, HMGB2, HMGCS1, HMGN1, HMOX1, HMOX2, HNRNPA0, HNRNPA1, HNRNPA2B1, HNRNPA3, HNRNPAB, HNRNPC, HNRNPD, HNRNPF, HNRNPH1, HNRNPH2, HNRNPH3, HNRNPK, HNRNPL, HNRNPM, HNRNPR, HNRNPU, HNRNPUL1, HNRNPUL2, HOOK1, HP1BP3, HPCAL1, HPGD, HPRT1, HSD17B10, HSD17B11, HSD17B12, HSD17B2, HSD17B4, HSD17B8, HSDL2, HSP90AA1, HSP90AB1, HSP90B1, HSPA1A, HSPA4, HSPA5, HSPA8, HSPA9, HSPB1, HSPD1, HSPE1, HSPH1, HUWE1, HYOU1, IARS1, IARS2, IDE, IDH1, IDH2, IDH3A, IDH3B, IDI1, IGBP1, IGF2BP2, IGF2R, IGFBP2, ILF2, ILF3, IMMT, IMPA1, IMPDH2, INF2, IPO4, IPO5, IPO7, IQGAP1, IQGAP2, IRF2BP2, IRGQ, IST1, ITGA2, ITGA3, ITGA6, ITGB1, ITGB4, ITLN1, ITPA, ITPR3, IVD, JPT1, JUP, KARS1, KHDRBS1, KHSRP, KIF13B, KIF16B, KIF20B, KIF5B, KLC1, KLC4, KPNA4, KPNB1, KRT1, KRT10, KRT15, KRT18, KRT19, KRT2, KRT20, KRT6B, KRT7, KRT8, KRT82, KRT9, KTN1, LACTB2, LAD1, LAMP1, LAP3, LARP1, LARP4B, LARS1, LASP1, LBR, LDHA, LDHB, LETM1, LGALS3, LGALS3BP, LGALS4, LIMA1, LIN7C, LLGL2, LMAN1, LMAN2, LMNA, LMNB1, LMNB2, LMO7, LNPK, LOC102724023, LONP1, LPP, LRBA, LRPAP1, LRPPRC, LRRC1, LRRC47, LRRC59, LRRC7, LRRFIP1, LSM6, LSM8, LSR, LSS, LTA4H, LTF, LUC7L, LUC7L3, LUZP1, LY75, LYPLA2, LYZ, LZIC, MACF1, MACROH2A1, MACROH2A2, MAN1B1, MAN2C1, MANF, MAOA, MAP1S, MAP2K1, MAP2K2, MAP2K3, MAP4, MAPK1, MAPK3, MAPRE1, MAPRE2, MARCKS, MARCKSL1, MARK2, MARS1, MAT2A, MAT2B, MATR3, MAVS, MCCC1, MCCC2, MCM3, MCTS1, MCU, MDH1, MDH2, ME1, MESD, METAP2, MGAM2, MGAT5, MIF, MISP, MIX23, MLEC, MME, MOGS, MPST, MRPL11, MRPL12, MRPL38, MRPL9, MRPS22, MRPS23, MRPS27, MRPS34, MRPS7, MRTO4, MTCH2, MTDH, MTHFD1, MTTP, MTX2, MUC1, MUC13, MUC16, MUC17, MUC2, MUC6, MVK, MVP, MYBBP1A, MYDGF, MYH10, MYH14, MYH9, MYL1, MYL12A, MYL6, MYO15B, MYO18A, MYO1A, MYO1B, MYO1C, MYO1D, MYO5B, MYO6, MYO7B, MYOF, NAA15, NAE1, NAGK, NAMPT, NANS, NAP1L4, NAPA, NAPG, NAPRT, NARS1, NASP, NCBP1, NCKAP1, NCLN, NDRG1, NDUFA10, NDUFA5, NDUFA6, NDUFA7, NDUFA9, NDUFB10, NDUFB4, NDUFS1, NDUFS2, NDUFS3, NDUFS6, NDUFV1, NDUFV2, NEK9, NENF, NFKB1, NFU1, NHERF1, NHSL3, NIBAN2, NIPSNAP1, NIT1, NIT2, NME1, NME2, NNT, NOMO3, NONO, NOP2, NOP56, NOP58, NPC1, NPC2, NPEPPS, NPM1, NPTN, NQO1, NSDHL, NSF, NSFL1C, NT5C3A, NTPCR, NUCB1, NUCB2, NUCLEOLIN, NUDC, NUDCD2, NUDT21, NUDT5, NUMA1, NUMB, NUP155, NUP54, NUP62, NUP93, NUP98, OAT, OCIAD1, OCIAD2, OCLN, OGDH, OLA1, OLFM4, OPA1, OSBP, OTC, OTUB1, OXCT1, P4HA1, P4HA2, P4HB, PA2G4, PABPC1, PABPN1, PACSIN2, PAFAH1B1, PAICS, PAIP1, PAK2, PAPSS2, PARK7, PARP1, PARP4, PAXX, PBDC1, PBLD, PCBD1, PCBP1, PCCA, PCCB, PCK1, PCK2, PCMT1, PCNA, PCYOX1, PCYT1A, PCYT2, PDAP1, PDCD10, PDCD4, PDCD6, PDCD6IP, PDHA1, PDHB, PDHX, PDIA3, PDIA4, PDIA6, PDK1, PDLIM1, PDLIM2, PDLIM5, PDXDC1, PEBP1, PEPD, PEX11B, PFAS, PFDN1, PFKFB2, PFKL, PFKP, PFN1, PGAM1, PGAM5, PGD, PGK1, PGK2, PGLS, PGM1, PGM2, PGM3, PGRMC1, PGRMC2, PHB1, PHB2, PHGDH, PHPT1, PICALM, PIGR, PIR, PITPNA, PITPNB, PITRM1, PKD1, PKM, PKN2, PKP2, PKP3, PLBD1, PLCB3, PLCH1, PLEC, PLEKHA1, PLIN3, PLOD1, PLOD2, PLOD3, PLPBP, PLS1, PLS3, PLXNB2, PML, PMM2, PMPCA, PNN, PNP, POF1B, POR, PPA1, PPA2, PPCS, PPIA, PPIB, PPIC, PPIF, PPIL1, PPL, PPM1A, PPM1G, PPP1CA, PPP1CB, PPP1R2, PPP1R7, PPP2R1A, PPP2R2A, PPP3CA, PPP4R1, PPP5C, PRDX1, PRDX2, PRDX3, PRDX4, PRDX5, PRDX6, PREP, PRKAG1, PRKAR2A, PRKCD, PRKCSH, PRKDC, PROM1, PRPF19, PRPF4, PRPF40A, PRPF6, PRPF8, PRPS1, PRPS2, PRPSAP2, PRR15, PRRC1, PRRC2C, PRXL2A, PRXL2B, PSAP, PSAT1, PSIP1, PSMA1, PSMA3, PSMA4, PSMA5, PSMA6, PSMA7, PSMB1, PSMB2, PSMB4, PSMB5, PSMB6, PSMB7, PSMB8, PSMC1, PSMC2, PSMC3, PSMC4, PSMC5, PSMC6, PSMD1, PSMD10, PSMD11, PSMD12, PSMD13, PSMD14, PSMD2, PSMD3, PSMD4, PSMD5, PSMD6, PSMD8, PSME1, PSME2, PSPC1, PSPH, PTBP1, PTER, PTGES3, PTGR1, PTPA, PTPN11, PTPN12, PTPRF, PUF60, PXN, PYCARD, PYGB, PYM1, QARS1, QDPR, QPRT, RAB10, RAB11B, RAB14, RAB18, RAB1B, RAB21, RAB27B, RAB2A, RAB3GAP2, RAB6A, RAB7A, RAC1, RACK1, RAD23B, RAD50, RALB, RALY, RAN, RANBP2, RANGAP1, RAP1A, RAP2C, RAPH1, RARS1, RAVER1, RBBP4, RBBP7, RBM12, RBM14, RBM25, RBM4, RBM47, RBM8A, RBMX, RBP2, RCC1, RCC2, RCN1, RDH11, REEP6, REG4, RELN, RETSAT, RHOC, RHOG, RHOT2, RIPK3, RMDN1, RNASE1, RNASET2, RNF213, RNH1, RNPEP, RO60, ROCK2, RPA1, RPIA, RPL10, RPL10A, RPL12, RPL13, RPL13A, RPL14, RPL15, RPL17, RPL18, RPL18A, RPL19, RPL21, RPL23, RPL23A, RPL24, RPL26, RPL27, RPL27A, RPL28, RPL3, RPL30, RPL31, RPL34, RPL35, RPL35A, RPL36, RPL36A, RPL38, RPL4, RPL5, RPL6, RPL7, RPL7A, RPL8, RPLP0, RPLP1, RPLP2, RPN1, RPN2, RPS10, RPS11, RPS12, RPS13, RPS14, RPS15A, RPS16, RPS17, RPS18, RPS19, RPS2, RPS20, RPS21, RPS25, RPS26, RPS27A, RPS28, RPS3, RPS3A, RPS4X, RPS5, RPS6, RPS6KA1, RPS7, RPS8, RPS9, RPSA2, RRAS, RRBP1, RSL1D1, RTCB, RTN4, RTRAF, RUVBL1, RUVBL2, S100A10, S100A11, S100A14, S100A16, S100A4, S100A6, SACK1H, SACM1L, SAE1, SAFB, SAMM50, SAR1B, SARNP, SARS1, SART3, SBDS, SCARB2, SCD, SCFD1, SCIN, SCP2, SCRN1, SDCBP, SDCBP2, SDHA, SDHB, SEC13, SEC16A, SEC22B, SEC23A, SEC23B, SEC24C, SEC24D, SEC31A, SEC61A1, SEC61B, SELENBP1, SEPTIN11, SEPTIN2, SEPTIN7, SEPTIN8, SEPTIN9, SERBP1, SERPINA1, SERPINB1, SERPINB5, SERPINB6, SERPINB9, SERPINH1, SET, SF3A1, SF3A3, SF3B1, SF3B2, SF3B3, SFN, SFPQ, SFXN3, SGO2, SGPL1, SGTA, SH3BGRL, SH3BGRL2, SH3BGRL3, SH3GL1, SH3GLB1, SH3GLB2, SH3KBP1, SHMT1, SHMT2, SHPK, SHROOM3, SHTN1, SI, SIAE, SKP1, SLC12A2, SLC12A7, SLC16A3, SLC1A5, SLC25A1, SLC25A13, SLC25A24, SLC25A3, SLC25A5, SLC25A6, SLC2A1, SLC3A2, SLC4A4, SLC5A1, SLC67A1, SLC6A8, SLK, SMARCA5, SMARCC1, SMC1A, SMC3, SMIM24, SMS, SNAP23, SND1, SNRNP200, SNRNP70, SNRPA, SNRPA1, SNRPB2, SNRPD2, SNRPF, SNRPN, SNU13, SNX1, SNX2, SNX3, SNX5, SNX6, SOD1, SOD2, SORD, SPAG9, SPATS2L, SPCS1, SPEN, SPINT1, SPP1, SPR, SPTAN1, SPTBN1, SPTLC1, SQOR, SRC, SRI, SRP14, SRP54, SRP68, SRP72, SRPRA, SRPRB, SRRM2, SRRT, SRSF1, SRSF11, SRSF2, SRSF3, SRSF4, SRSF5, SRSF6, SRSF9, SSB, SSBP1, SSR1, SSRP1, ST13, STAT1, STAT3, STAU1, STIP1, STK26, STK39, STMN2, STOML2, STT3A, STT3B, STX3, STX7, STXBP2, SUB1, SUCLA2, SUCLG1, SUCLG2, SUGT1, SULT1A3, SULT1B1, SULT1C2, SUPT16H, SURF4, SYAP1, SYNCRIP, SYNE1, SYNJ2BP, SYPL1, SYTL4, TAF15, TAGLN2, TALDO1, TARDBP, TARS1, TBCA, TBL2, TCEA1, TCP1, TECR, TEP1, TES, TF, TFAM, TFF1, TFF2, TFF3, TFG, TFRC, TGM2, THEM6, THRAP3, TIMM44, TJP1, TJP2, TKFC, TKT, TLN1, TM9SF2, TM9SF3, TM9SF4, TMED10, TMED2, TMED4, TMED5, TMED9, TMEM43, TMF1, TMOD3, TMPO, TMX1, TNIK, TNPO1, TOM1, TOMM5, TOMM70, TOP1, TOR1AIP2, TP53BP1, TP53I11, TP53I3, TPD52, TPD52L2, TPI1, TPM1, TPM3, TPM4, TPMT, TPP2, TPR, TPRN, TPT1, TRAM1, TRAP1, TRIM25, TRIM28, TRIM72, TRIR, TRNT1, TSC22D1, TSFM, TSG101, TSN, TSNAX, TSPAN8, TST, TTC38, TTLL12, TUBA1B, TUBA4A, TUBB, TUBB4B, TUFM, TWF1, TWF2, TXN, TXNDC12, TXNDC17, TXNDC5, TXNL1, TXNRD1, U2AF1, U2AF2, UBA1, UBA2, UBA3, UBA6, UBAP2L, UBE2D3, UBE2K, UBE2L3, UBE2M, UBE2N, UBE2O, UBE2V2, UBE2Z, UBQLN1, UBR4, UBXN1, UCHL5, UFL1, UGDH, UGGT1, UGP2, UGT1A1, UGT2B17, UMPS, UNC45A, UPF1, UQCRB, UQCRC1, UQCRC2, UQCRFS1, UQCRH, USH1C, USO1, USP14, USP5, USP7, USP9X, UTRN, VAMP2, VAMP8, VAPA, VAPB, VARS1, VASP, VAT1, VBP1, VCL, VCP, VDAC1, VDAC2, VDAC3, VIL1, VILL, VNN1, VPS26A, VPS29, VPS35, VPS4B, VSNL1, VTA1, VWA5A, WARS1, WASF2, WASL, WDR1, XPNPEP1, XPO1, XPO7, XRCC4, XRCC5, XRCC6, YARS1, YBX1, YES1, YKT6, YLPM1, YWHAB, YWHAE, YWHAH, YWHAQ, YWHAZ, ZC3HAV1, ZG16, ZNF445, ZRANB2, ZYX

Column: 42003_2025_8460_MOESM2_ESM.xlsx-IDs_S04_CC_C1_3h-Unnamed_5
Genes (1619): AARS1, ABAT, ABHD10, ABHD11, ABHD14B, ACAA1, ACAA2, ACACA, ACAD9, ACADM, ACADS, ACADSB, ACADVL, ACAT1, ACAT2, ACBD5, ACIN1, ACLY, ACO1, ACO2, ACOX1, ACSL1, ACSL3, ACSL4, ACSL5, ACSS1, ACSS2, ACTB, ACTN1, ACTN4, ACTR1A, ACTR2, ACTR3, ACY1, ACY3, ACYP1, ADAM10, ADD1, ADD3, ADH1C, ADH5, ADK, ADPRS, ADRM1, ADSS2, AFDN, AFG3L2, AGMAT, AGPS, AGR2, AGR3, AGRN, AHCY, AHCYL2, AHNAK, AHNAK2, AIFM1, AIMP1, AK1, AK2, AK3, AK4, AKR1A1, AKR1B10, AKR1C1, AKR7A2, AKR7A3, ALB, ALCAM, ALDH18A1, ALDH1A1, ALDH1B1, ALDH2, ALDH3A1, ALDH3A2, ALDH7A1, ALDH9A1, ALDOA, ALDOB, ALDOC, AMPD2, ANKS4B, ANP32A, ANPEP, ANXA1, ANXA10, ANXA11, ANXA13, ANXA2, ANXA3, ANXA4, ANXA5, ANXA7, AP1B1, AP1G1, AP1M2, AP2A1, AP2M1, AP3B1, AP3D1, AP3S1, APEH, APEX1, APMAP, APOA4, APOL2, APP, APRT, ARCN1, ARF3, ARF4, ARF5, ARFGAP2, ARFGAP3, ARFIP1, ARHGAP1, ARHGAP17, ARHGAP18, ARHGDIA, ARHGEF16, ARL1, ARL6IP5, ARMC1, ARPC1B, ARPC2, ARPC3, ARPC4, ARPC5, ARRB1, ASL, ASPH, ASS1, ATAD3A, ATG16L1, ATIC, ATL2, ATL3, ATOX1, ATP13A1, ATP1A1, ATP1B1, ATP1B3, ATP2A2, ATP5F1A, ATP5F1B, ATP5F1C, ATP5F1D, ATP5PB, ATP5PD, ATP5PF, ATP5PO, ATP6V1A, ATP6V1B2, ATP6V1C1, ATXN2L, BAG6, BAIAP2L1, BANF1, BAX, BCAP31, BCAR1, BCAS1, BCKDHA, BCKDK, BCL10, BCLAF1, BDH1, BDH2, BLVRB, BOLA2B, BPNT1, BROX, BSG, BTF3, BUB3, BZW1, BZW2, C1QBP, C1orf116, C8orf82, CA2, CAB39, CACYBP, CAD, CALM1, CALML4, CALR, CALU, CAMK2D, CAMK2G, CAND1, CANX, CAP1, CAPG, CAPN1, CAPN2, CAPN5, CAPNS1, CAPRIN1, CAPZA1, CAPZA2, CAPZB, CARM1, CARMIL1, CARS1, CASK, CASP3, CASP6, CAST, CAT, CBR1, CBX5, CC2D1A, CC2D2A, CCAR1, CCAR2, CCDC47, CCDC6, CCT2, CCT3, CCT4, CCT5, CCT6A, CCT7, CCT8, CD2AP, CD44, CD59, CD63, CD9, CDC37, CDC42, CDC42BPB, CDC50A, CDH1, CDH17, CDHR2, CDHR5, CDK5RAP3, CDKN2AIP, CDV3, CERT1, CES2, CFAP54, CFL1, CGN, CHCHD3, CHCHD4, CHGA, CHMP1A, CHMP4B, CHMP5, CHP1, CIAPIN1, CIB1, CKAP4, CKAP5, CKMT1B, CLCA1, CLIC1, CLINT1, CLMN, CLTA, CLTB, CLTC, CLUH, CMAS, CMBL, CMPK1, CNDP2, CNN2, CNN3, CNOT12, CNP, CNPY2, COASY, COG4, COL17A1, COLGALT1, COMT, COPA, COPB1, COPB2, COPE, COPG1, COPS2, COPS3, COPS4, COPS5, COQ6, COQ9, CORO1B, CORO1C, COTL1, COX4I1, COX5B, COX6B1, COX6C, COXFA4L3, CPD, CPNE1, CPNE3, CPOX, CPS1, CPT1A, CPT2, CRACD, CRAT, CRK, CRYBG1, CRYBG2, CRYL1, CRYZ, CS, CSDE1, CSE1L, CSNK2A1, CSRP1, CSTB, CSTF2, CTBP1, CTNNA1, CTNNB1, CTNND1, CTPS1, CTPS2, CTSA, CTSB, CTSC, CTSD, CTSE, CTSZ, CTTN, CUL3, CYB5A, CYB5B, CYB5R1, CYB5R3, CYBRD1, CYC1, CYCS, CYFIP1, CYP2S1, CYP51A1, DAD1, DARS1, DBI, DBN1, DBNL, DBT, DCPH1, DCPS, DCTN1, DCTN2, DCTN3, DDAH1, DDAH2, DDB1, DDOST, DDRGK1, DDX1, DDX17, DDX19A, DDX21, DDX23, DDX39B, DDX3X, DDX42, DDX46, DDX5, DDX6, DECR1, DEK, DENND4C, DGKA, DHCR7, DHRS4, DHX15, DHX9, DIABLO, DIAPH1, DKC1, DLD, DLG1, DLST, DMBT1, DNAH8, DNAJA2, DNAJB1, DNAJB11, DNAJC10, DNAJC3, DNAJC7, DNAJC9, DNM1L, DNM2, DOCK7, DPM3, DPP3, DPP4, DPP7, DPYSL2, DRG1, DSC2, DSG2, DSP, DST, DSTN, DTYMK, DYNC1H1, DYNC1I2, DYNC1LI1, DYNLL2, ECH1, ECHDC1, ECHS1, ECI1, ECI2, ECPAS, EEA1, EEF1A1, EEF1B2, EEF1D, EEF1G, EEF2, EFHD2, EFTUD2, EHD1, EHD4, EHHADH, EIF2S1, EIF2S2, EIF2S3, EIF3A, EIF3B, EIF3CL, EIF3E, EIF3H, EIF3I, EIF3J, EIF3L, EIF4A1, EIF4A2, EIF4A3, EIF4B, EIF4G1, EIF4G2, EIF5A, EIF5B, EIF6, ELAVL1, ELOB, ELOC, EMC1, EML2, EML4, ENO1, ENOPH1, ENSA, EPB41L1, EPB41L2, EPB41L3, EPCAM, EPHX1, EPN1, EPPK1, EPRS1, EPS15L1, EPS8, EPS8L2, EPS8L3, ERAP1, ERGIC1, ERH, ERLIN2, ERMP1, ERO1A, ERP29, ERP44, ESD, ESYT1, ETF1, ETFA, ETFB, ETHE1, EVPL, EWSR1, EXOC4, EXOC7, EZR, F11R, FABP1, FABP2, FABP5, FADS2, FAHD2A, FAM114A1, FAM120A, FAM162A, FAM3C, FAM50A, FARSA, FARSB, FASN, FASTKD4, FBL, FBLIM1, FBXO2, FCGBP, FDFT1, FDPS, FDXR, FH, FHL2, FKBP11, FKBP2, FKBP3, FKBP4, FLII, FLNA, FLNB, FN3K, FNDC3A, FUBP1, FUBP3, FUCA2, FUS, G3BP1, G3BP2, G6PD, GAK, GALE, GALM, GALNT1, GALNT3, GALNT7, GANAB, GAPDH, GARS1, GART, GATM, GBE1, GCN1, GCNT3, GDA, GDI2, GET3, GFPT1, GFUS, GGCT, GGH, GHITM, GHRL, GIPC2, GLB1, GLG1, GLO1, GLOD4, GLRX3, GLS, GLUD1, GMDS, GMPPB, GMPS, GNA11, GNA13, GNAI2, GNAI3, GNB1, GNB2, GNPAT, GNS, GOLGA3, GOLGA5, GOLGB1, GOLM1, GORASP2, GOT1, GOT2, GPA33, GPD1L, GPD2, GPHN, GPI, GPX4, GRB2, GRHPR, GRN, GRPEL1, GSK3B, GSN, GSPT1, GSR, GSS, GSTA1, GSTM1, GSTM3, GSTO1, GSTP1, GSTT1, GTF2I, H1-3, H1-5, H2AC17, H2BC17, H2BC18, H3C12, H4C16, HADH, HADHA, HADHB, HAGH, HARS1, HDAC1, HDGF, HDGFL2, HDHD5, HDLBP, HEBP1, HECTD3, HEPH, HEXA, HEXB, HGS, HIBCH, HID1, HIP1R, HK2, HKDC1, HLA-A, HLA-C, HMGA1, HMGB1, HMGB2, HMGCL, HMGCS1, HMGN1, HMOX1, HMOX2, HNRNPA0, HNRNPA1, HNRNPA2B1, HNRNPA3, HNRNPAB, HNRNPC, HNRNPD, HNRNPDL, HNRNPF, HNRNPH1, HNRNPH3, HNRNPK, HNRNPL, HNRNPM, HNRNPR, HNRNPU, HNRNPUL1, HNRNPUL2, HP1BP3, HPCAL1, HPGD, HPRT1, HSD17B10, HSD17B11, HSD17B12, HSD17B2, HSD17B4, HSD17B8, HSDL2, HSP90AA1, HSP90AB1, HSP90B1, HSPA1A, HSPA4, HSPA4L, HSPA5, HSPA8, HSPA9, HSPB1, HSPD1, HSPE1, HSPG2, HSPH1, HTATIP2, HUWE1, HYOU1, IARS1, IARS2, IDH1, IDH2, IDH3A, IDH3B, IDH3G, IDI1, IFI35, IGF2BP2, IGF2R, IGFBP2, ILF2, ILF3, IMMT, IMPA1, IMPDH2, INF2, IPO4, IPO5, IPO7, IQGAP1, IQGAP2, IRF2BP2, IRF3, IRGQ, IST1, ITGA2, ITGA6, ITGB1, ITGB4, ITLN1, ITPA, ITPR3, IVD, JPT1, JUP, KARS1, KHDRBS1, KHSRP, KIF13B, KIF1B, KIF5B, KLC4, KLK6, KPNB1, KRAS, KRT1, KRT10, KRT14, KRT18, KRT19, KRT2, KRT20, KRT6B, KRT7, KRT8, KRT9, KTN1, LACTB2, LAD1, LAMP1, LAP3, LARP1, LARS1, LASP1, LBR, LDHA, LDHB, LEMD2, LETM1, LGALS3, LGALS3BP, LGALS4, LIMA1, LIN7C, LLGL2, LMAN1, LMAN2, LMNA, LMNB1, LMNB2, LMO7, LOC102724023, LONP1, LPCAT3, LPIN1, LPP, LRBA, LRP1, LRPAP1, LRPPRC, LRRC1, LRRC47, LRRC59, LRRFIP1, LSM4, LSM6, LSM8, LSR, LSS, LTA4H, LTF, LUC7L2, LUC7L3, LUZP1, LYPLA2, LYZ, LZIC, M6PR, MACROH2A1, MACROH2A2, MAN2A1, MANF, MAOA, MAOB, MAP2K1, MAP2K2, MAP2K3, MAP4, MAP7, MAPK3, MAPRE1, MAPRE2, MARCKS, MARCKSL1, MARK2, MARS1, MAT2A, MAT2B, MATR3, MBOAT7, MCCC1, MCCC2, MCM2, MCM3, MCM5, MCM6, MCTS1, MCU, MDH1, MDH2, ME1, ME2, METAP1, METAP2, MGAM2, MIA2, MIF, MINK1, MISP, MLEC, MME, MMS19, MMUT, MOB1B, MOGS, MPST, MRE11, MRPL1, MRPL12, MRPL4, MRPS22, MRPS31, MRPS34, MRTO4, MT-CO2, MTA2, MTAP, MTCH2, MTDH, MTHFD1, MTPN, MTREX, MTTP, MTX2, MUC1, MUC13, MUC17, MUC2, MUC5AC, MUC6, MVD, MVP, MYDGF, MYH14, MYH9, MYL1, MYL12B, MYL6, MYO15B, MYO18A, MYO1A, MYO1C, MYO1D, MYO1E, MYO6, MYO7B, MYOF, NADSYN1, NAMPT, NAP1L4, NAPA, NAPG, NAPRT, NARS1, NASP, NAXE, NCBP1, NCKAP1, NCLN, NDRG1, NDUFA12, NDUFA13, NDUFA2, NDUFA5, NDUFA6, NDUFA7, NDUFA9, NDUFB10, NDUFS1, NDUFS2, NDUFS6, NDUFS8, NDUFV1, NDUFV2, NEK9, NENF, NFKB1, NFU1, NHERF1, NHSL3, NIBAN2, NIPSNAP1, NIT2, NME1, NME3, NMT1, NNT, NOMO1, NONO, NOP2, NOP56, NOP58, NPC2, NPEPPS, NPM1, NPTN, NQO1, NSDHL, NSF, NSFL1C, NSUN2, NTPCR, NUBP1, NUCB1, NUCB2, NUCLEOLIN, NUDC, NUDCD2, NUDT21, NUDT5, NUMA1, NUMB, NUP35, NUP98, NUTF2, OAT, OCIAD1, OCIAD2, OCLN, OGDH, OLA1, OLFM4, OPA1, OSBP, OSGEP, OTC, OTUB1, P4HA1, P4HA2, P4HB, PA2G4, PABPC1, PABPN1, PACSIN2, PAFAH1B1, PAICS, PAIP1, PAK2, PAPSS2, PARK7, PARP1, PARP4, PBDC1, PBLD, PCBP1, PCBP2, PCCA, PCK1, PCK2, PCMT1, PCNA, PCNP, PCYOX1, PCYT1A, PDAP1, PDCD10, PDCD4, PDCD6IP, PDHA1, PDHB, PDIA3, PDIA4, PDIA6, PDLIM1, PDLIM2, PDLIM5, PDS5B, PDXDC1, PDXK, PEBP1, PEPD, PEX11B, PEX19, PFAS, PFDN1, PFDN2, PFDN6, PFKFB2, PFKFB4, PFKL, PFKP, PFN1, PGAM1, PGAM5, PGD, PGK1, PGK2, PGM1, PGM2, PGM3, PGRMC1, PGRMC2, PHB1, PHB2, PHGDH, PICALM, PIGR, PIP4K2C, PITRM1, PKM, PKN2, PKP2, PKP3, PLBD1, PLCB3, PLEC, PLEKHA1, PLIN3, PLOD1, PLOD2, PLOD3, PLPBP, PLS1, PLS3, PLXNB2, PML, PMM2, PMPCA, PNN, PNP, PNPO, POF1B, POLR2B, PON2, POR, POTEE, PPA1, PPA2, PPCS, PPIA, PPIB, PPL, PPM1A, PPM1G, PPME1, PPP1CA, PPP1R13L, PPP1R2, PPP1R7, PPP2R1A, PPP3CA, PPP4R1, PRDX1, PRDX2, PRDX3, PRDX4, PRDX5, PRDX6, PREP, PRKAA1, PRKAG1, PRKAR2A, PRKCSH, PRKDC, PRMT5, PRPF19, PRPF3, PRPF31, PRPF6, PRPF8, PRPS1, PRPSAP2, PRR15, PRRC1, PRRC2C, PRXL2A, PRXL2B, PSAP, PSAT1, PSMA1, PSMA2, PSMA3, PSMA4, PSMA5, PSMA6, PSMA7, PSMB1, PSMB2, PSMB3, PSMB4, PSMB5, PSMB7, PSMB8, PSMC1, PSMC2, PSMC3, PSMC4, PSMC5, PSMC6, PSMD1, PSMD11, PSMD12, PSMD13, PSMD2, PSMD3, PSMD4, PSMD5, PSMD6, PSMD7, PSME1, PSME2, PSPC1, PTBP1, PTCD3, PTER, PTGES2, PTGES3, PTGR1, PTP4A2, PTPN11, PTPRF, PTRH2, PTRHD1, PUF60, PXN, PYCARD, PYCR1, PYGB, QARS1, QDPR, QSOX1, RAB10, RAB11A, RAB18, RAB1B, RAB27B, RAB35, RAB3D, RAB3GAP2, RAB6A, RAB7A, RAB8A, RABGGTA, RAC1, RACK1, RAD23B, RAD50, RALB, RALY, RAN, RANBP1, RANBP2, RANGAP1, RAP1A, RAP2C, RAPH1, RARS1, RBBP4, RBBP7, RBM14, RBM25, RBM4, RBM47, RBM8A, RBMX, RBP2, RCC1, RCC2, RCN1, RDH11, REEP5, REEP6, REG4, RETSAT, RHOA, RHPN2, RMDN1, RNASE1, RNASET2, RNF213, RNH1, RNMT, RNPEP, ROCK2, RPL10, RPL10A, RPL12, RPL13, RPL13A, RPL14, RPL15, RPL17, RPL18, RPL18A, RPL19, RPL22, RPL23, RPL23A, RPL24, RPL26, RPL27, RPL27A, RPL28, RPL3, RPL30, RPL31, RPL34, RPL35A, RPL36, RPL36AL, RPL38, RPL4, RPL5, RPL6, RPL7, RPL7A, RPL8, RPLP0, RPLP1, RPLP2, RPN1, RPN2, RPS10, RPS11, RPS12, RPS13, RPS14, RPS15A, RPS16, RPS17, RPS18, RPS19, RPS2, RPS20, RPS21, RPS23, RPS25, RPS26, RPS27L, RPS28, RPS3, RPS3A, RPS4X, RPS5, RPS6, RPS6KA1, RPS6KA3, RPS7, RPS8, RPS9, RPSA, RRAS2, RRBP1, RRP12, RSL1D1, RTCB, RTN4, RTRAF, RUVBL1, RUVBL2, S100A10, S100A11, S100A14, S100A16, S100A4, S100A6, S100P, SACK1B, SACK1H, SAE1, SAFB2, SARNP, SARS1, SARS2, SART3, SCARB2, SCD, SCFD1, SCIN, SCP2, SCRN1, SDCBP2, SDHA, SDHB, SEC11A, SEC13, SEC16A, SEC22B, SEC23A, SEC23IP, SEC24C, SEC31A, SEC61A1, SEC61B, SELENBP1, SEPTIN11, SEPTIN2, SEPTIN7, SEPTIN9, SERBP1, SERPINA1, SERPINB1, SERPINB5, SERPINB6, SERPINH1, SET, SF3A1, SF3A3, SF3B1, SF3B2, SF3B3, SFN, SFPQ, SFXN1, SFXN3, SGPL1, SGTA, SH3BGRL, SH3GL1, SH3GLB1, SH3KBP1, SHMT1, SHMT2, SHROOM3, SHTN1, SI, SIAE, SKP1, SLC12A2, SLC12A7, SLC16A1, SLC16A3, SLC25A1, SLC25A13, SLC25A24, SLC25A3, SLC25A4, SLC25A5, SLC2A1, SLC3A2, SLC4A4, SLC5A1, SLC67A1, SLC6A8, SLK, SLX4IP, SMAP1, SMARCA5, SMC3, SMIM24, SND1, SNRNP200, SNRNP70, SNRPA, SNRPA1, SNRPB, SNRPD2, SNRPD3, SNTB1, SNU13, SNW1, SNX1, SNX12, SNX2, SNX6, SORD, SPAG9, SPCS2, SPINT1, SPP1, SPR, SPTAN1, SPTBN1, SPTLC1, SPTLC2, SQOR, SRC, SRI, SRP14, SRP54, SRP68, SRP72, SRP9, SRPRB, SRRM2, SRRT, SRSF1, SRSF2, SRSF3, SRSF5, SRSF6, SRSF7, SRSF9, SSB, SSBP1, SSH3, SSR1, ST13, ST14, STARD10, STAT3, STIM1, STIP1, STK24, STK39, STMN1, STOML2, STRAP, STT3A, STX7, STXBP2, STXBP3, SUB1, SUCLA2, SUCLG1, SUCLG2, SUGT1, SULT1A3, SULT1C2, SUPT16H, SURF4, SWAP70, SYNCRIP, SYNGR2, SYNJ2BP, TACC2, TACSTD2, TAGLN2, TALDO1, TARDBP, TARS1, TBC1D5, TBC1D8B, TBCA, TBL2, TCEA1, TCERG1, TCOF1, TCP1, TECR, TES, TF, TFAM, TFF2, TFF3, TFG, TFRC, THRAP3, THUMPD1, TIMM44, TIMM50, TJP1, TJP2, TJP3, TKFC, TKT, TLN1, TM9SF2, TM9SF3, TMCO1, TMED10, TMED2, TMED4, TMED9, TMEM165, TMEM43, TMF1, TMOD3, TMPO, TMT1B, TMX1, TNPO1, TOM1, TOMM5, TOMM70, TOP1, TOR1AIP1, TOR1AIP2, TP53I11, TP53I3, TPD52, TPD52L2, TPI1, TPM1, TPM3, TPM4, TPP2, TPR, TRAM1, TRAP1, TRIM25, TRIM28, TRMT10C, TSFM, TSG101, TSN, TSPAN8, TST, TTC38, TTLL12, TUBA1B, TUBB, TUBB4B, TUFM, TWF1, TXN, TXNDC12, TXNDC17, TXNDC5, TXNL1, TXNRD1, U2SURP, UBA1, UBA2, UBAP2L, UBE2D3, UBE2K, UBE2M, UBE2N, UBE2V2, UBE2Z, UBL5, UBR4, UFL1, UGDH, UGGT1, UGP2, UGT1A1, UGT2B17, UMPS, UNC45A, UPF1, UQCRB, UQCRC1, UQCRC2, UQCRFS1, UQCRH, USH1C, USO1, USP14, USP15, USP5, USP7, USP9Y, VAMP3, VAMP8, VAPA, VAPB, VARS1, VASP, VAT1, VBP1, VCL, VCP, VDAC1, VDAC2, VDAC3, VIL1, VILL, VNN1, VPS26A, VPS29, VPS35, VPS4B, VSNL1, VTA1, VWA5A, WARS1, WASF2, WASL, WDFY1, WDR1, WDR11, XPNPEP1, XPO1, XRCC5, XRCC6, YAP1, YARS1, YBX1, YES1, YKT6, YLPM1, YWHAB, YWHAE, YWHAH, YWHAQ, YWHAZ, ZFR, ZG16, ZYX, ZZEF1
